Paper: PMC12482924
Gene lists read by software from the paper's tables and supplementary files (Rummagene). Names were converted to human gene symbols, whatever the organism studied; row order is not kept.

Column: tju-48-5-324.nxml-Table_1-Gene
Genes (8): DDX3Y, EIF1AY, KDM5D, RBMY1A1, SHOX, USP9Y, UTY, VAMP7
